Source: Rummagene, which extracts columns of genes from supplementary tables. Genes are given as human symbols even where the study used another organism, and not in the table's order.

Genes (7): CD3D CMTM7 IL18 KRT23 OSBPL3 PLA2G7 S100A11
Column: JCMM-24-9798-s008.docx-0-symbol
Caption: was calculated, and the top ten GS genes were regarded as key genes (Table **S7**)  Table S7  Click here for additional data file

Genes (1049): A1BG A1CF A2M AADAC AADAT AASS ABAT ABCA5 ABCA6 ABCA8 ABCB10 ABCB4 ABCC2 ABCC6 ABCC9 ABCG5 ABCG8 ABHD6 ACAA2 ACACB ACADL ACADM ACADS ACADSB ACAT1 ACAT2 ACBD5 ACMSD ACO1 ACOT12 ACOT4 ACOX1 ACOX2 ACSL1 ACSM2A ACSM2B ACSM3 ACSM5 ACSS2 ACTR3C ACTRT3 ACVR1C ADAMTS17 ADAMTSL3 ADCY1 ADGRA3 ADGRG6 ADGRG7 ADGRV1 ADH1A ADH1B ADH1C ADH4 ADH6 ADHFE1 ADI1 ADIPOR2 ADK ADRA1A ADRB2 AFM AGBL2 AGL AGMAT AGPAT2 AGT AGXT AGXT2 AHSG AIFM1 AIG1 AJUBA AK3 AK4 AKAP9 AKR1C4 AKR1D1 ALAD ALAS1 ALB ALDH1L1 ALDH2 ALDH3A2 ALDH4A1 ALDH5A1 ALDH6A1 ALDH7A1 ALDH8A1 ALDOB ALDOC ALPK2 ALS2 AMBP AMDHD1 ANG ANGPTL3 ANGPTL8 ANKRD46 ANO1 ANO5 ANXA10 AOX1 APCS APMAP APOA1 APOA2 APOA5 APOB APOC1 APOC2 APOC3 APOE APOF APOH APOM APOOL AQP11 AQP3 AQP9 AR ARG1 ARHGAP29 ARHGEF10L ARHGEF26 ARK2C ARL4D ARSL AS3MT ASAH2B ASGR1 ASGR2 ASL ASS1 ATF5 ATG2B ATL2 ATOH7 ATP2B2 ATP7B ATPAF1 ATRN AUTS2 AVPR1A AZGP1 BAAT BBOX1 BCHE BCKDHB BCO2 BDH1 BHLHE40 BHMT BHMT2 BKGD BLNK BNIP3 C1D C1R C1RL C1S C1orf115 C1orf226 C1orf53 C2orf72 C3 C4BPA C4BPB C5 C6 C8A C8B C8G C9 CA2 CA5A CAAP1 CACNB2 CAMK2N1 CAPN5 CAPN7 CBS CCDC85C CCL16 CDA CDC14B CDC37L1 CDHR5 CDO1 CEACAM1 CEBPA CEBPG CECR2 CENPV CEP43 CEP70 CERS2 CERS4 CES1 CES2 CES5A CFB CFH CFHR2 CFHR3 CFHR4 CFHR5 CFI CFL2 CGN CGNL1 CHDH CHI3L1 CHN2 CHPT1 CHRD CHST13 CIDEB CLDN1 CLDN12 CLRN3 CLTRN CLU CLYBL CMTM8 CNDP1 CNGA1 CNIH1 CNKSR2 CNKSR3 CNTN3 COBL COBLL1 COCH COG3 COL18A1 COQ10A COQ8A CP CPB2 CPEB2 CPEB3 CPN1 CPN2 CPS1 CRADD CRAT CRP CRYZ CSAD CTH CTNNA3 CTPS1 CUX2 CXCL2 CYB5A CYP1A1 CYP1A2 CYP26A1 CYP27A1 CYP2A6 CYP2A7 CYP2B6 CYP2C18 CYP2C19 CYP2C8 CYP2C9 CYP2E1 CYP2J2 CYP39A1 CYP3A4 CYP3A43 CYP3A5 CYP3A7-CYP3A51P CYP4A11 CYP4F11 CYP4F12 CYP4F2 CYP4F3 CYP4V2 CYP7A1 CYP7B1 CYP8B1 DAB1 DAO DCAF11 DCAF6 DCBLD2 DCUN1D4 DCXR DDAH1 DDC DECR1 DECR2 DENND2C DEPDC7 DEPTOR DERA DGAT2 DHCR24 DHODH DHTKD1 DIO1 DIRAS3 DMGDH DNAJB9 DNAJC12 DNAJC22 DORIP1 DPP4 DPYD DPYS DSP DUSP10 EBP EBPL ECHDC2 ECHDC3 ECHS1 ECI2 ECM2 EFHD1 EFNA1 EFNA2 EHHADH ELFN1 ELL2 ELOVL2 ELOVL6 ENO3 ENOSF1 ENPEP ENPP1 ENTPD5 EPB41L4B EPB41L5 EPHX2 EPM2A ERBB3 ERG28 ERLIN1 ERO1B ERRFI1 ESR1 ETFA ETFDH ETFRF1 ETNK2 ETNPPL ETS2 EVA1A EXOC3L4 EXPH5 F10 F11 F12 F13B F2 F5 F7 F9 FAAH2 FAM110C FAM13A FAM20A FAM20C FAM8A1 FANCC FBP1 FBXO3 FDX1 FETUB FGA FGB FGG FGGY FGL1 FH FITM1 FMO3 FMO4 FMO5 FNIP2 FOXA1 FOXA3 FRK FRY FST FTCD FXYD1 FYB2 FZD5 GADD45G GAS2 GASK1A GATM GBA3 GBE1 GC GCAT GCDH GCGR GCH1 GCHFR GCKR GCLC GCNT2 GCSH GFM2 GFRA1 GGCX GGH GHR GIPC2 GJB1 GJB2 GK GLDC GLRX5 GLS2 GLT1D1 GLUD1 GLUD2 GLYAT GLYCTK GNE GNMT GNPNAT1 GOLIM4 GOLT1A GOT1 GPAM GPC6 GPD1 GPER1 GPHN GPLD1 GPN3 GPR146 GPR37 GPR88 GPT2 GRAMD1C GRB14 GREM2 GRHL1 GRHPR GRPEL1 GRTP1 GSTT2 GSTZ1 GYG2 GYS2 H2BC5 HAAO HABP2 HACL1 HADH HAGH HAL HAMP HAO1 HAO2 HGD HGFAC HHEX HIBADH HIBCH HIGD1A HIPK2 HIVEP1 HJV HLF HMGCL HMGCS1 HMGCS2 HNF4A HNF4G HOGA1 HOOK1 HP HPGD HPN HPR HPX HRG HS3ST3B1 HSBP1L1 HSD11B1 HSD17B2 HSD17B4 HSD17B6 HSPE1 HYAL1 IDI1 IFNLR1 IGF1 IGFALS IGFBP1 IGFBP2 IGSF9 IL17RB IL1RAP IL1RN ILDR2 IMPA1 INHBA INHBC INHBE INSIG1 IQGAP2 IRF6 IRS1 IRS2 ISM1 ISOC1 ITIH1 ITIH2 ITIH3 ITIH4 IVD IYD JADE3 KANK4 KAT2B KBTBD11 KBTBD7 KCND3 KCNJ3 KCNN2 KCNT2 KDELR2 KDM8 KHK KIAA1671 KIF16B KIF1B KIF21A KLB KLF15 KLHDC1 KLHDC2 KLHL15 KLKB1 KMO KNG1 LACTB2 LARP1B LARP4 LBP LCAT LDHA LDHD LDLR LEAP2 LECT2 LGR4 LIN7A LIN7C LIPC LIPG LMAN1 LMBRD1 LMBRD2 LNX1 LNX2 LPA LPCAT3 LPGAT1 LPIN2 LRG1 LRIG1 LRP6 LRRC31 LSS LYNX1 MAGI3 MAGT1 MAN1A1 MANEA MAOA MAOB MAP2K1 MAP3K21 MAP7 MARVELD2 MASP2 MAT1A MATCAP2 MBL2 MBLAC2 MBNL3 MCC MCCC1 MCCC2 MCEE MCFD2 MDN1 MEGF9 MET MFAP3L MFSD2A MGST1 MIA2 MICU3 MINPP1 MLIP MLXIPL MMAA MMAB MMACHC MME MMUT MOCOS MOCS2 MOGAT2 MPC1 MPC2 MPDZ MPST MREG MRPL46 MSMO1 MSRB1 MST1 MT1E MT1F MT1G MT1H MT1HL1 MT1M MT1X MT2A MTARC1 MTARC2 MTCH2 MTFR1 MTHFD1 MTHFD2L MTMR4 MTTP MTUS1 MXI1 MYO1B MYOM1 MYORG MYRIP N4BP2 N4BP2L1 NADK2 NAGS NAMPT NAT2 NDFIP2 NDUFAF6 NECTIN3 NFIL3 NGEF NHSL1 NIT2 NNMT NNT NPC1L1 NR0B2 NR1H4 NR1I2 NR1I3 NR2F6 NR5A2 NRBF2 NRTN NT5E NUDT12 NUDT13 NUDT6 NUDT7 OAF OCLN OGDHL OPLAH ORM1 ORMDL3 OSBP OTC P4HA1 PAICS PAIP2B PALM2AKAP2 PALM3 PANK1 PANK3 PAPSS2 PAQR9 PBLD PC PCBD1 PCBD2 PCCA PCCB PCGF5 PCK2 PCOLCE2 PCSK6 PCSK9 PCTP PCYOX1 PDE11A PDE3B PDZD8 PDZK1 PEBP1 PEMT PER2 PER3 PEX11A PEX13 PEX3 PEX5 PFKFB1 PGCKA1 PGLYRP2 PGM1 PGRMC1 PGRMC2 PHAF1 PHYH PID1 PIK3C2G PIK3R1 PIPOX PKLR PKP2 PLA1A PLA2G12B PLA2G2A PLG PLGLB2 PLIN5 PLPPR1 PLS1 PLS3 PLSCR4 PLXNB1 PNPLA3 POLR3B PON1 PON3 PPARA PPM1E PPP1R1A PPP1R3B PPP1R3C PPP2R1B PPP4R2 PRDX3 PRG4 PRKAA1 PRKAB2 PRLR PROC PRODH2 PROS1 PROX1 PROZ PRPSAP1 PRRG4 PSAT1 PSD4 PTP4A1 PTPN3 PTPRF PTS PXDC1 PXMP2 PZP QDPR QPRT RAB17 RAB33B RABEPK RALGAPA2 RALGPS2 RAPGEF4 RARRES2 RBKS RBP4 RBP5 RCAN1 RCL1 RDH10 RDH11 RDH16 REEP6 RETREG1 RETSAT RGN RHOBTB3 RHOU RHPN2 RIDA RIPK4 RLIG1 RMDN2 RMND5A RNASE4 RND1 RNF103 RNF128 RNFT1 RORC RPRD1B RRAS2 RTKN RTP3 RUNDC3B SALL1 SAR1B SARDH SC5D SCARB1 SCCPDH SCD SCG5 SCLY SCML1 SCP2 SDC1 SDC2 SDC4 SDHD SEC14L2 SEC14L4 SEC16B SEC24B SELE SELENOI SEPHS2 SEPSECS SERINC5 SERPINA10 SERPINA3 SERPINA4 SERPINA5 SERPINA6 SERPINA7 SERPINC1 SERPIND1 SERPINF1 SERPINF2 SERPING1 SFXN1 SFXN5 SGK2 SH3BGRL2 SH3D19 SHANK2 SHH SHMT1 SHROOM1 SHROOM2 SIM1 SLC10A1 SLC13A5 SLC16A10 SLC16A2 SLC17A1 SLC17A2 SLC19A2 SLC19A3 SLC1A1 SLC1A2 SLC22A1 SLC22A7 SLC22A9 SLC25A13 SLC25A15 SLC25A18 SLC25A27 SLC25A4 SLC25A47 SLC27A2 SLC27A5 SLC28A1 SLC2A10 SLC2A13 SLC2A2 SLC30A1 SLC30A10 SLC35A3 SLC35D1 SLC37A4 SLC38A3 SLC38A4 SLC39A14 SLC39A5 SLC41A2 SLC43A1 SLC46A1 SLC47A1 SLC67A2 SLC6A1 SLC6A12 SLC6A16 SLC7A2 SLC7A9 SLC9B2 SLCO1B1 SLCO1B3 SLCO4C1 SLITRK3 SLPI SMAD1 SMARCA1 SMIM13 SMIM14 SMIM19 SMLR1 SMOC1 SNTB1 SNX4 SOCS6 SOD1 SOD2 SORD SORL1 SOWAHC SOX5 SPP2 SPRYD4 SRD5A1 SRD5A2 SREBF1 SRSF10 SS18L1 SSTR1 ST3GAL6 ST6GAL1 STARD10 STARD4 STARD5 STBD1 STEAP1 STEAP3 STRADB STRN3 SUCLG2 SUGCT SULT2A1 SUOX SYBU SYT17 SYT7 TACO1 TADA1 TAPT1 TAT TBC1D8B TBX15 TCAIM TCEA3 TDO2 TDRD6 TDRP TEF TENM1 TENM2 TF TFB2M TFPI TFR2 TGDS THNSL1 THRB THRSP TIGD2 TJP2 TLCD4 TLN2 TM4SF5 TMED6 TMEM14A TMEM150C TMEM170B TMEM176A TMEM176B TMEM192 TMEM220 TMEM33 TMEM38B TMEM41B TMEM45A TMEM64 TMEM97 TMOD1 TMPRSS6 TMT1A TNFSF14 TOM1L1 TOR1AIP2 TPD52L1 TPST1 TRIM55 TRMT11 TRPM8 TSLP TSPAN12 TSPAN6 TST TTC36 TTC38 TTC39C TTC6 TTPA TTPAL TTR TUBE1 TVP23B UAP1 UBE2QL1 UBR3 UGP2 UGT2B15 UGT2B28 UGT2B4 UGT3A1 UNC93A UPB1 USP6NL VEGFA VKORC1L1 VNN1 VPS37A VSNL1 VWA8 VXN WASF3 WDR72 WNK3 XDH ZBTB21 ZC3H13 ZCCHC14 ZDHHC9 ZFAND1 ZFP1 ZG16 ZIC1 ZNF385B ZNF684 ZNRF2
Column: JCMM-24-9798-s006.csv--symbol
Caption: ascertained 1277 co‐up‐regulated and 1082 co‐down‐regulated genes in three data sets (Tables S4 and **S5**)  Table S5  Click here for additional data file

Genes (1232): AAK1 ABCC1 ABCC10 ABCC4 ABCC5 ABCG1 ABR ACE ACP5 ACRBP ACTA2 ACVRL1 ADA ADA2 ADAM9 ADAMDEC1 ADAMTS12 ADAMTS2 ADAMTS9 ADAP2 ADGRE1 ADGRE2 ADGRE5 ADGRG1 ADORA3 ADPRH AEBP1 AGPAT4 AIF1 AIM2 AKAP12 AKR1B1 AKR1B10 ALDH3A1 ALDOA ALKAL2 ALOX5 ALOX5AP AMPD3 ANGPT1 ANGPTL2 ANKDD1A ANKRD13D ANKRD36 ANKRD36B ANKRD44 ANLN ANO3 ANOS1 ANTXR1 ANXA1 ANXA11 ANXA13 ANXA2 ANXA3 ANXA5 AOAH AP1G2 AP1S2 AP2S1 APH1B APOBEC3B APOBEC3G AQP1 AREG ARHGAP18 ARHGAP25 ARHGAP30 ARHGAP45 ARHGAP9 ARHGDIB ARHGEF18 ARHGEF2 ARHGEF3 ARHGEF6 ARL4C ARMCX6 ARPC1B ARPC2 ARPC3 ARRB2 ARRDC2 ASAH1 ASAP1 ASNS ASPHD2 ASPM ATG16L2 ATP1B3 ATP2A3 ATP6V1F AURKA AXL B3GNT5 BACE2 BASP1 BAX BBLN BCAT1 BCL11B BCL2 BCL2A1 BEX1 BEX2 BEX4 BGN BHLHE41 BICC1 BICD2 BLM BLVRA BMF BMP2 BTG2 BTK BTN3A1 BTN3A2 BUB1B C12orf75 C16orf54 C19orf33 C1QA C1QB C1QC C1orf116 C1orf162 C1orf54 C3AR1 C3orf52 C5AR1 CA12 CABYR CALHM6 CAPG CAPN6 CAPNS1 CARD16 CARD6 CASP1 CAVIN3 CBLB CBR3 CCDC102B CCDC146 CCDC3 CCDC85B CCDC9B CCL18 CCL19 CCL2 CCL20 CCL21 CCL4 CCL5 CCN2 CCN4 CCNA2 CCNB1 CCNB2 CCND2 CCNE1 CCR1 CCR10 CCR2 CCR5 CCR7 CCRL2 CD163 CD163L1 CD180 CD2 CD209 CD226 CD24 CD244 CD247 CD27 CD28 CD300A CD300LF CD37 CD38 CD3D CD3G CD44 CD48 CD52 CD53 CD55 CD5L CD72 CD74 CD84 CD86 CD8A CD8B CD93 CDC20 CDC42EP3 CDC42EP5 CDC42SE1 CDC7 CDCA2 CDCA7L CDCP1 CDH11 CDH6 CDK1 CDKN2C CDKN3 CELF2 CENPE CENPF CENPK CENPM CENPU CENPW CEP128 CEP15 CEP55 CETP CFD CFP CFTR CGAS CHST11 CHST12 CHST15 CHST2 CHST4 CIITA CILP CKS2 CLDN10 CLDN11 CLEC10A CLEC11A CLEC2B CLEC2D CLEC4A CLEC7A CLIC1 CLIC2 CLIC6 CLIP4 CLSTN1 CMKLR1 CMTM3 CMTM7 CNRIP1 CNTRL COL10A1 COL14A1 COL16A1 COL1A1 COL1A2 COL3A1 COL4A1 COL4A2 COL5A1 COL5A2 COL6A1 COL6A2 COL6A3 COMP COPS9 CORO1A COTL1 COX7A1 COXFA4L3 CPNE2 CPNE5 CPVL CR1 CRACD CRACDL CRIP1 CRISPLD2 CRTAM CRTAP CRYAB CSF1R CSF2RB CST7 CTBP2 CTHRC1 CTSC CTSD CTSE CTSS CTTNBP2NL CXCL1 CXCL14 CXCL16 CXCL5 CXCL6 CXCL8 CXCR2 CXCR4 CXCR6 CYBA CYBB CYP1B1 CYP26B1 CYSLTR1 CYTH4 CYTIP DAB2 DCDC2 DCN DDHD1 DEF6 DENND1C DENND2D DENND3 DEPDC1B DERL3 DHRS9 DKK3 DLGAP5 DMXL2 DNAJC5B DOCK10 DOCK11 DOCK2 DOCK8 DOK1 DOK2 DOK3 DPEP2 DPYSL2 DTL DTNA DTX3 DUSP4 DUSP5 DYSF E2F3 E2F8 EAF2 EBI3 ECM1 ECT2 EDN1 EFCAB11 EFEMP1 EFEMP2 EHBP1L1 EHF EIF3D EIF4G3 ELF1 ELF4 ELOVL7 EMB EMILIN1 EMILIN2 EMP3 ENDOD1 ENG ENTPD1 EOMES EPB41L2 EPB41L3 EPCAM EPPK1 EPS15L1 EVA1C EVI2A EVI2B EZH2 F2R F2RL1 FABP4 FABP5 FAM3B FAM53B FAM78A FANCD2 FANCG FANCI FAP FAR2 FBLIM1 FBLN5 FBN1 FCER1G FCGR2A FCGR2B FCGR3B FCN1 FCRL3 FCRL5 FERMT3 FGD2 FGD3 FGF1 FGL2 FGR FHL2 FIG4 FILIP1L FJX1 FKBP1A FLI1 FLNA FLVCR2 FMNL2 FMOD FNBP1 FNDC1 FOLR2 FOXM1 FOXQ1 FPR1 FPR3 FSTL1 FSTL3 FUT4 FUT8 FXYD2 FXYD5 FYB1 G6PC3 G6PD GAB3 GABRP GALC GALNT10 GALNT7 GAS2L3 GATA3 GBP2 GBP5 GCNT3 GDF15 GEM GGA3 GGT5 GGTA1 GIMAP1 GIMAP4 GIMAP7 GIMAP8 GINS1 GINS2 GJA1 GJA4 GLA GLIPR1 GLIPR2 GLS GM2A GMFG GMIP GMNN GNA15 GNB4 GNL3L GNLY GNPDA1 GNPTAB GNS GOLM1 GPNMB GPR137B GPR160 GPR171 GPR18 GPR183 GPR34 GPR65 GPRC5B GPRIN3 GPX1 GPX7 GPX8 GRAMD1B GRK3 GRK5 GRN GSTP1 GUCY1A2 GYG1 GZMA GZMB GZMH GZMK H2AJ H2AX HACD4 HAVCR2 HCK HCLS1 HCST HDAC9 HELLS HENMT1 HEPH HEXA HEYL HK1 HK3 HKDC1 HLA-A HLA-B HLA-C HLA-DMA HLA-DMB HLA-DOA HLA-DPA1 HLA-DPB1 HLA-DQA1 HLA-DQB1 HLA-DRA HLA-E HLA-F HLA-G HMCN1 HMGA1 HMGB2 HMGN4 HMMR HMOX1 HOMER3 HOPX HPSE HS3ST1 HS3ST2 HSPA2 HSPB8 HTR2B HTRA4 ICAM2 ID3 IDH3G IER5 IFI16 IFI27 IGF2BP2 IGF2BP3 IGK IGSF6 IKZF1 IKZF3 IL10RA IL12RB1 IL16 IL18 IL18RAP IL2RA IL2RB IL2RG IL32 IL33R IL7R INAVA INMT INPP4A INPP4B INPP5D INTS6L IPCEF1 IQGAP1 IRAG1 IRAK3 ISG20 ISLR ITGA3 ITGA4 ITGA9 ITGAL ITGAM ITGAV ITGB2 ITGB8 ITGBL1 ITIH5 ITK ITLN1 ITM2A ITM2C ITPKB ITPR3 ITPRIP JAG1 JAM3 JAML JCHAIN JPT1 KCNA3 KCNAB2 KCNE3 KCNJ10 KCNJ16 KCNJ2 KCNK6 KCTD12 KIF11 KIF20A KIF26B KIF2C KIF4A KIRREL1 KLF5 KLHL29 KLHL6 KNTC1 KPNA2 KREMEN1 KRT18 KRT19 KRT23 KRT8 LAD1 LAIR1 LAMA2 LAMB1 LAMB3 LAMC2 LAMC3 LAMP5 LAPTM5 LAT LAX1 LAYN LBH LCK LCMT1 LCP1 LCP2 LDHB LEF1 LGALS1 LGALS2 LGALS3 LGALS3BP LGALS4 LGALS9 LGMN LHFPL2 LIF LILRA1 LILRA3 LILRB1 LILRB2 LILRB4 LILRB5 LIPA LMOD1 LOC728392 LOX LOXL1 LOXL2 LOXL4 LPCAT1 LPCAT4 LPXN LRRC1 LRRC32 LSP1 LST1 LTB LTBP2 LUM LUZP1 LXN LY75 LY86 LY9 LY96 LYPD6B LYZ LZTS2 MACROH2A1 MAD2L1 MAFB MAFF MAML2 MAN2B1 MANBA MAP1B MAP2 MAP3K8 MAP4K1 MAPK13 MAPRE1 MARCHF1 MARCKS MARCO MARVELD1 MATR3 MCAM MCEMP1 MCM2 MCM5 MCM6 MCOLN1 MCOLN2 MCTP1 MCUB ME1 ME2 MELK MELTF MERTK METRNL MFAP4 MFNG MFSD6 MGP MICAL1 MICALL2 MICB MID1 MIF4GD MIS18BP1 MITF MKI67 MLF1 MLLT11 MMP10 MMP2 MMP7 MNDA MOB3A MOXD1 MPEG1 MPP1 MPV17 MR1 MRAS MRC1 MRC2 MS4A1 MS4A14 MS4A4A MS4A6A MS4A6E MS4A7 MSN MTCL1 MTFR2 MTHFD2 MTMR2 MX2 MXRA8 MYBL1 MYEF2 MYL6B MYL9 MYO10 MYO1F MYO1G MYO5A MYOF MYRF MZB1 NAGK NAIP NALCN NAP1L1 NAP1L3 NBDY NBEAL2 NCAM1 NCAPD2 NCAPG NCEH1 NCF2 NCF4 NCKAP1L NCOR2 NCR3LG1 NDC80 NDE1 NDN NEB NEDD9 NEK2 NEURL2 NEXN NFASC NFATC1 NFKBIE NIBAN1 NICOL1 NID2 NIN NINJ1 NKG7 NLRC3 NLRC4 NLRP2 NME5 NPC2 NPL NQO1 NUDT1 NUF2 NUSAP1 NXF3 ODF2L OGFRL1 ORAI2 ORC6 OSBPL10 OSBPL3 OTULINL P2RX5 P2RY1 P2RY12 P2RY13 P2RY8 PAG1 PAMR1 PAPPA PAPSS1 PAQR5 PAQR8 PARVG PAX5 PBK PCED1B PCLAF PCSK5 PCYOX1L PDE4A PDE4DIP PDE7A PDLIM3 PDP1 PDZK1IP1 PEA15 PECAM1 PFDN5 PFKFB3 PFKM PFKP PGM2L1 PGS1 PHLDA2 PIK3CD PIK3CG PIK3IP1 PIK3R5 PILRA PIM2 PIP4K2A PIP5K1B PKIB PKM PLA2G4C PLA2G5 PLA2G7 PLAC8 PLAGL1 PLAT PLAU PLBD1 PLD3 PLEK PLEKHA2 PLEKHB2 PLEKHH2 PLEKHO1 PLEKHO2 PLP2 PLPP2 PLTP PLXDC2 PLXNC1 PLXND1 PMAIP1 PMEPA1 PMP22 PNMA8A PNOC POSTN POU2AF1 PPM1M PPP1R12B PPP1R14A PPP1R16B PPP1R18 PPT1 PRAG1 PRAM1 PRC1 PRDM15 PRELP PREX1 PRF1 PRICKLE1 PRKCB PRKD2 PRKX PROCR PROM1 PRSS23 PRTFDC1 PRXL2B PSAP PSMB10 PSMB9 PTAFR PTBP3 PTGDR PTGDS PTGER4 PTGIS PTGS1 PTPN22 PTPN6 PTPRC PTPRCAP PTPRE PTTG1 PVRIG PWWP2B PXDN PYCARD QSOX1 RAB25 RAB31 RAB33A RAB42 RAB8B RABL6 RAC2 RACGAP1 RAD51AP1 RAP2B RARRES1 RASA3 RASGEF1A RASGRP1 RASSF2 RASSF3 RASSF4 RBP1 RBP7 RCAN3 RCC2 RCN3 RCSD1 RFX5 RFXANK RGL1 RGS18 RGS19 RGS4 RHBDF2 RHNO1 RHOBTB1 RHOG RHOQ RIN3 RNASE1 RNASE2 RNASE6 RNASET2 RNF135 RNF213 ROBO1 RPS6KA1 RRAS RRM2 RSPH1 RTN1 RUBCN RUBCNL RUNX3 S100A10 S100A11 S100A12 S100A13 S100A4 S100A6 S100A8 S100A9 S100P S1PR3 SAMD3 SAMD9 SAMD9L SAMHD1 SAMSN1 SANBR SASH3 SCD5 SCPEP1 SCRN1 SDC3 SEC14L1 SECTM1 SEL1L3 SELENOM SELL SELPLG SEMA4D SEPTIN6 SERPINB6 SERPINB9 SERPINE2 SFMBT2 SFN SFXN3 SGCD SGO2 SGSH SH3BGRL3 SH3RF3 SHCBP1 SIDT1 SIGLEC1 SIGLEC10 SIGLEC11 SIGLEC7 SIGLEC9 SIRAL2 SIRPB2 SIRPG SLA SLAMF7 SLAMF8 SLC12A2 SLC15A2 SLC15A3 SLC16A6 SLC18B1 SLC1A3 SLC22A15 SLC25A36 SLC25A6 SLC26A2 SLC2A6 SLC36A1 SLC38A1 SLC38A6 SLC44A2 SLC6A6 SLC7A11 SLC7A7 SLC7A8 SLC8A1 SLFN12 SLFN5 SLIT2 SMARCD3 SMCHD1 SMIM3 SMN1 SMURF2 SNN SNRPD2 SNX20 SNX5 SOX4 SP140 SPA17 SPARC SPATS2 SPDYE2 SPINT2 SPOCK2 SPP1 SRGAP2 SRGN SRPX2 SSPN SSUH2 ST6GAL2 ST8SIA4 STAB1 STAMBPL1 STING1 STK10 STK17B STK39 STK4 STMN1 STMN3 STON1 STX11 STX6 SULF2 SUSD1 SUSD2 SYK SYNPO2 SYT13 SYTL1 SYTL2 SYTL3 TACC3 TACSTD2 TAGAP TAGLN TAP1 TASL TBC1D10C TBXA2R TBXAS1 TC2N TCEAL9 TCF19 TCF4 TCHH TCIRG1 TCN2 TENT5C TESC TFEC TGFB1I1 TGFBI THBD THBS1 THBS2 THEMIS THEMIS2 THY1 TIMD4 TIMP1 TIMP2 TINAG TIPE2 TKT TLR1 TLR4 TLR5 TLR8 TM4SF1 TMC4 TMC6 TMC8 TMED3 TMEM106A TMEM106C TMEM144 TMEM184B TMEM200A TMEM243 TMEM268 TMEM273 TMEM51 TMSB10 TMSB4X TNC TNFAIP2 TNFAIP8 TNFRSF11B TNFRSF17 TNFRSF1B TNFRSF21 TNFSF13B TNFSF15 TNFSF8 TOP2A TPGS2 TPM1 TPM2 TPM4 TPP1 TPR TPX2 TRA2A TRAF3IP3 TRAF5 TRAPPC1 TREM2 TRIM16 TRIM38 TRIP13 TRNP1 TRPV2 TSPAN14 TSPAN4 TSPO TTK TTYH2 TUBA1A TYMS TYROBP UBALD2 UBASH3B UBE2C UBE2T UBXN1 UCHL1 UCP2 UHRF1 USP4 VAMP1 VAMP5 VASH1 VASP VAT1 VAV1 VCAN VDR VGLL3 VIM VMO1 VOPP1 VPS37B VRK1 VSIG4 VSIR VTCN1 WARS1 WDR54 WFDC1 WIPF1 WNT2 WSB1 XYLT1 YBX3 ZBP1 ZBTB4 ZC2HC1A ZC3H12D ZEB2 ZFP3 ZNF266 ZNF267 ZNF320 ZNF544 ZNF580 ZNF880 ZWINT ZYX
Column: JCMM-24-9798-s005.csv--symbol
Caption: 2D,E. We ascertained 1277 co‐up‐regulated and 1082 co‐down‐regulated genes in three data sets (Tables **S4**)  Table S4  Click here for additional data file

Paper: PMC7520256
